Gene lists read by software from the paper's tables and supplementary files (Rummagene). Names were converted to human gene symbols, whatever the organism studied; row order is not kept.

Genes (13): ACY3, AIM2, ALOX12B, APOC2, ARL14, ATP6V0D2, CASP14, CCR8, CD80, CDSN, CHRNA9, CNGB1, CPA6
Column: fonc-11-794146.nxml--Upregulated_and_hypomethylated_genes
Caption: hypermethylated genes (ACTN2, MYOD1, ISL1, MYH11, and PAX7) were identified from these networks ( **Table 4**)  Expression and Methylation Profiles of Eleven Potential Hub MeDEGslog2FC aFDRCTLA4GPR29TNFSF11CD80CDSNPI3ACTN2MYOD1ISL1MYH11PAX7

Genes (14): CCR6, CST1, CTLA4, CYP27B1, DEFB103A, FCRL3, GAST, GPR39, GRM4, GRM5, H2BC17, IL24, KRT16, KRT6B
Column: fonc-11-794146.nxml--Downregulated_and_hypermethylated_genes

Genes (14): KRT6C, KYNU, LRRC15, MFAP2, MMP13, MSLN, PI3, PLA2G2D, PLA2G2F, PPEF1, PSORS1C2, PTHLH, PTPRH, S100A12
Column: fonc-11-794146.nxml--Unnamed_2

Genes (14): SERPINA10, SERPINB7, SIGLEC12, SLC44A5, SLC5A12, SLC6A7, SPOCD1, TM4SF19, TNFRSF13B, TNFSF11, TNIP3, TREM2, UBD, WFDC12
Column: fonc-11-794146.nxml--Unnamed_3

Genes (29): ABCA3, ABCC8, ACADL, ACSL6, ACTA1, ACTN2, ADCY5, ADCYAP1R1, ADHFE1, ADRA1A, ADRA2A, ADRA2B, AGTR1, ALDH1A2, ALDH5A1, ARHGDIG, BMP3, CA4, CA8, CAB39L, CACNG6, CCDC60, CDO1, CFTR, CGNL1, CHRDL2, CKMT2, CLDN11, CLIC6
Column: fonc-11-794146.nxml--Unnamed_4

Genes (29): CNKSR2, CNNM1, COL14A1, COX7A1, CRHR2, CTTNBP2, CYP26C1, DES, DIO3, DLK1, DOK5, EDN3, EEF1A2, ELN, EPDR1, EPHA5, EPHA7, EYA2, EYA4, FAM3B, FGF10, FOXD3, GABBR2, GABRA2, GALR1, GCM2, GDF10, GFRA1, GFRA3
Column: fonc-11-794146.nxml--Unnamed_5

Genes (29): GLRB, GPR26, GPR27, GPR88, GRIA4, GRIK3, GRM6, HAND2, HBA1, HBA2, HCN4, HHIP, HPSE2, HS3ST2, HTR4, ID4, IGF1, ISL1, KCNA1, KCNA2, KCNA5, KCNB1, KCNIP1, KCNK12, KCNN2, KCTD8, KIF1A, LDOC1, LMX1A
Column: fonc-11-794146.nxml--Unnamed_6

Genes (29): LPL, LRFN5, LRRTM1, MEGF10, MLPH, MT1A, MYH11, MYO3A, MYOCD, MYOD1, MYRIP, NCAM2, NDRG2, NELL1, NOVA1, NT5C1A, NTRK3, OSR1, PABPC5, PALM, PAX7, PCDH11X, PCDH11Y, PCDHA13, PCDHAC1, PCDHAC2, PDE4DIP, PDGFD, PEG3
Column: fonc-11-794146.nxml--Unnamed_7

Genes (29): PENK, PEX5L, PHYHIPL, PODN, POU3F3, PPP1R9A, PTGFR, PTGIS, PTPRT, RAB3C, RASL12, RBP4, RELN, RGN, RIC3, RIMS4, RORC, SCG3, SFRP1, SHD, SIM1, SLC16A12, SLC27A6, SLC6A4, SLITRK3, SLITRK4, SLITRK5, SORCS1, SOX17
Column: fonc-11-794146.nxml--Unnamed_8

Genes (25): SSTR1, ST6GAL2, ST8SIA5, STAC2, SYN2, TACR1, TCF15, TDRD5, THBS4, TMEFF2, TNS1, TRPM3, TSPYL5, VGLL2, VIPR2, WDR17, WIF1, WNK2, ZBTB16, ZFP28, ZNF135, ZNF471, ZNF660, ZNF667, ZNF677
Column: fonc-11-794146.nxml--Unnamed_9

Genes (11): ACTN2, CCR6, CD80, CDSN, CTLA4, ISL1, MYH11, MYOD1, PAX7, PI3, TNFSF11
Column: fonc-11-794146.nxml--Gene_symbol

Paper: PMC8795899
